Paper: PMC3142802
Gene lists read by software from the paper's tables and supplementary files (Rummagene). Names were converted to human gene symbols, whatever the organism studied; row order is not kept.

Column: bjc2011219x3.xls-Suppl_Table_2-Unnamed_1
Caption: Click here for additional data file
Genes (91): A1BG, ALCAM, AMBP, AP4B1, APEX1, ASRGL1, BIN1, BRWD1, C14orf93, CASP2, CCAR1, CEP192, CHIC2, CHL1, CLUL1, CPSF3, CTNNB1, DDAH1, DSP, DUS1L, EIF2AK4, EIPR1, EPM2AIP1, EXPH5, FAM120C, FLT3LG, FN3KRP, FNTA, GNG8, GOLGA4, GPR107, GRHL2, HAUS4, HSPB7, IFT38, IKBKB, KAT6A, LAMC2, LCMT2, LRBA, LRIF1, LYPLA1, MAL, MBNL3, METTL3, MORC3, NKTR, NSMCE1, NUCKS1, OSBPL10, PAH, PARP2, PDCD6IP, PFN1, PPP4R2, PRDX4, RBM5, S100A8, SBF2, SECISBP2, SERPINA7, SETD2, SH3RF2, SIX4, SLC71A2, SLC7A2, SMC6, SMIM19, SPRY1, TAGLN3, TBC1D5, TCERG1, TMEM18, TMEM260, TMEM68, TMPRSS3, TSPAN6, UEVLD, USP14, USP53, WDR6, ZBTB1, ZBTB16, ZBTB25, ZBTB41, ZC3H11A, ZDHHC13, ZFAND1, ZMYM3, ZNF84, ZRANB2

Column: bjc2011219x4.xls-Suppl_Table_3-Unnamed_1
Caption: Click here for additional data file
Genes (7): A1BG, ALCAM, PAH, SLC7A2, TMEM260, TMPRSS3, TSPAN6
